Source: Rummagene, which extracts columns of genes from supplementary tables. Genes are given as human symbols even where the study used another organism, and not in the table's order.

Genes (5): ATP5PF, F2, F3, F5, F7
Column: NOP2-8-1892.nxml--Unnamed_0
Caption: Table **3**  Item properties of the Fear of COVID‐19 Scale (FCV‐19S)F1F2F3F4F5F6F7

Paper: PMC8186712
